Paper: PMC10246102
Source: Rummagene, which extracts columns of genes from supplementary tables. Genes are given as human symbols even where the study used another organism, and not in the table's order.

Column: nihpp-rs2855404v1.nxml--gene
Caption: expression and fold difference between tissue types (neurosensory retina or RPE) is listed in **Table 9**  Top gene RNA-sequencing-based expression in human donor macular retinal or RPE tissue isolated using the Utah Protocol:TIJBB3RPL30DCLK1RELNSP4DEFSCLDN12GL13PTPRDDPP4ARIIGEF7
Genes (6): CLDN12, DCLK1, GLI3, PRP4K, PTPRD, SP4

Column: nihpp-rs2855404v1.nxml--Gene_Name
Genes (7): CLDN12, DCLK1, DPP4, PTPRD, RELN, RPL30, SP4

Column: nihpp-rs2855404v1.pdf-1-Gene
Genes (8): ARHGEF7, CLDN12, DCLK1, DPP4, GLI3, PRP4K, PTPRD, SP4
